Paper: PMC11095518
Source: Rummagene, which extracts columns of genes from supplementary tables. Genes are given as human symbols even where the study used another organism, and not in the table's order.

Column: jhc-11-857.nxml-Table_1-Gene
Genes (49): ACKR5 ADGRB2 C7 CD34 CD5L CFP CLEC1B CMKLR2 CNDP1 COL15A1 COL9A1 COLEC10 COLEC12 CRHBP CTHRC1 EBF3 EGFL6 FABP4 FAM163B FCN3 FOSB GDF10 GPM6A HOXD10 HOXD8 HOXD9 IGFALS IL33R INMT KCNH2 KCNQ3 KDM8 LY6H MAPT MMP12 MMP9 MSC NR4A3 NTF3 OLFML2B PLPP2 PLVAP PRDM9 RFX8 RIPOR3 SCN4A ST8SIA6 TRPC6 UCHL1

Column: jhc-11-857.nxml-Table_2-Gene
Genes (6): ADGRB2 CLEC1B EBF3 HOXD9 MSC SCN4A
